Paper: PMC9834635
Source: Rummagene, which extracts columns of genes from supplementary tables. Genes are given as human symbols even where the study used another organism, and not in the table's order.

Column: etat-03-1002112.nxml--Unnamed_1
Caption: acute myeloid leukemia. To date, eleven ADCs have received market approval from the FDA (**Table 1**)  ADCs approved by FDA sorted based on the year of their first approvalCD33CD30HER2CD22CD79BNectin-4Trop-2BCMACD19
Genes (7): CD22, TNFRSF17, CD33, ERBB2, CD19, TNFRSF8, CD79B
